Gene lists read by software from the paper's tables and supplementary files (Rummagene). Names were converted to human gene symbols, whatever the organism studied; row order is not kept.

Genes (824): AAMDC, ABCA4, ABCC2, ABCC6, ABCD1, ABCD3, ABCE1, ACACA, ACAD11, ACAP2, ACHE, ACKR5, ACOT6, ACOT7, ACOX3, ACSF2, ADAT1, ADCK5, ADD3, ADGRG1, ADGRG3, ADGRV1, AFG1L, AGK, AHCTF1, AIFM1, AKTIP, ALDH1B1, ALDH3B2, ALDH4A1, ALDH6A1, ALOX12, ALOX5AP, AMH, AMPD1, ANGEL2, ANKEF1, ANKRD13A, ANP32B, AP2B1, AP3B1, APOB, APOBEC2, APOOL, APPL1, AQP1, AQP9, AQR, ARMC9, ARMCX3, ARPC5L, ARSB, ART3, ASAP1, ASNS, ASPRV1, ATP11C, ATP1B1, ATP1B3, ATP2A1, ATP2B1, ATP5F1D, ATP5F1E, ATP5ME, ATP5MK, ATP5PB, ATP5PD, ATP6V0C, ATXN2, BAZ1B, BCAT2, BCL2, BCLAF1, BDH1, BLVRB, BMP10, BOLA1, BPGM, BPIFA1, BRD2, BRD3, BRD7, BSG, C11orf68, C9, CA1, CA3, CACYBP, CADM3, CALU, CAMK4, CAMKK1, CAMKK2, CAP2, CASQ1, CASQ2, CAST, CBR1, CCAR2, CCDC174, CCDC18, CCDC47, CCDC90B, CCDC93, CCNK, CCNY, CD226, CD70, CD81, CD82, CD99, CDC50A, CDK13, CELA1, CELA2A, CENPV, CEP120, CFAP69, CFDP1, CFI, CHCHD3, CHD1, CHD2, CHGB, CHMP5, CHUK, CIC, CISD1, CLCN5, CLCN6, CLCN7, CLEC1B, CLPS, CLPTM1, CLUH, CNN1, CNN2, CNOT12, CNPY4, COA3, COL1A1, COL1A2, COX5A, COX5B, COX6A1, COX6B1, COX7A2, COX7C, COXFA4, CPAP, CPQ, CPSF1, CPSF2, CPSF3, CPSF6, CPSF7, CREBBP, CRIP2, CSPG4, CSRP2, CSRP3, CTNNA1, CTNND1, CTR9, CTSA, CTSB, CTSZ, CUL3, CXADR, CXCL5, CYB5B, CYC1, CYP20A1, CYP2E1, CYP4B1, CYP51A1, DAGLB, DAP, DAP3, DDX31, DDX46, DENND10, DGAT1, DHODH, DHRS1, DHX15, DHX29, DIABLO, DIAPH2, DIO1, DMBT1, DNAJC25, DNAJC9, DNM1L, DNMT1, DPF2, DPP7, DRAP1, DRG1, EARS2, ECE1, ECI1, EEFSEC, EGR1, EIF3B, EIF3E, EIF3G, EIF3H, EMB, EMD, ENO3, ENPP1, ENTPD1, EPB41L1, EPB42, EPHA3, EPX, ESAM, ETFDH, ETFRF1, ETHE1, EVA1A, EWSR1, EXOSC7, F5, FABP5, FADS6, FAF2, FAHD1, FAM91A1, FBLN5, FBXL16, FBXO41, FCRL1, FDX1, FERMT3, FGA, FGB, FGG, FHL2, FIP1L1, FIS1, FLNC, FMC1, FMOD, FOXM1, FTCD, FYB1, GABARAPL2, GALNT13, GATAD2A, GATD1, GATM, GCKR, GCSH, GFM2, GGT5, GHITM, GIMAP8, GIT1, GJA4, GLB1L2, GLCE, GLS2, GLYCTK, GLYR1, GMIP, GNA11, GNAZ, GNMT, GOLGA4, GOSR2, GOT2, GP1BA, GP1BB, GP5, GP6, GP9, GPAA1, GPS1, GRHPR, GRN, GSTZ1, GTF2I, GTPBP1, GTPBP8, GYPC, GZF1, H1-0, H1-1, H1-2, H1-4, H1-5, H2AC21, H2AJ, H2AX, H2AZ1, H2BC26, H2BC9, H3-5, HADH, HAGH, HAGHL, HAO2, HAPLN2, HDAC2, HDHD5, HIBADH, HIGD2A, HMGA1, HMGCR, HMGCS2, HMGN1, HMGN2, HMGN5, HOOK2, HP1BP3, HPCAL1, HPSE, HRG, HSBP1, HSDL1, HSPA1B, HSPH1, HTRA1, HYDIN, ICAM2, IDH2, IFITM3, IGF2BP1, IHO1, IL36RN, ILKAP, IMMT, INSR, INTS1, INTS3, IRAG1, IREB2, ISCU, ISG20L2, ISYNA1, ITGA1, ITGA2B, ITGA8, ITGA9, ITGB3, ITIH4, JAGN1, KALRN, KAT2A, KDELR1, KIF21A, KIF27, KLB, KLHL41, KLK1, KMT2A, KPNA3, KPNB1, KRTDAP, KTN1, KYAT3, LAG3, LAMA5, LAMTOR1, LARS2, LDB3, LDHD, LGALS3, LIG3, LMNB1, LPL, LRGUK, LRRC23, LRRC40, LSM12, LSM2, LSM5, LSM7, LSR, LTBP1, LUC7L2, LUM, LYRM7, M6PR, MACROH2A1, MACROH2A2, MAN2B2, MANBA, MAOA, MAOB, MAP4, MAPK14, MAPT, MARCHF5, MARCHF6, MARF1, MAVS, MBP, MCRIP2, MEAF6, MECP2, MEIS2, MFAP1, MGP, MIF, MIMS2, MINDY1, MIPEP, MMAB, MMP9, MMRN1, MMUT, MPL, MPST, MPZ, MRPL4, MSI1, MSRA, MT-ATP6, MT-CO2, MT-ND4, MTARC2, MTFP1, MTFR1L, MTUS2, MTX2, MYBPC2, MYBPH, MYBPHL, MYD88, MYH1, MYH4, MYH7, MYH8, MYL1, MYL11, MYL3, MYL4, MYL7, MYL9, MYO1D, MYOM1, MYOM3, MYOT, MYOZ3, NAA15, NAA38, NADK2, NAXE, NCALD, NCAPD2, NCLN, NDEL1, NDUFA10, NDUFA12, NDUFA3, NDUFA6, NDUFA8, NDUFA9, NDUFAB1, NDUFAF7, NDUFB1, NDUFB10, NDUFB11, NDUFB2, NDUFB3, NDUFB6, NDUFB8, NDUFB9, NDUFC2, NDUFS5, NDUFS6, NDUFS7, NDUFV1, NDUFV3, NEBL, NEDD4, NFYA, NHLRC3, NHP2, NID1, NINJ1, NIT2, NLRC3, NLRX1, NOL6, NOP10, NPC2, NPEPL1, NPPA, NQO1, NSMF, NSUN5, NUBPL, NUCKS1, NUDT2, NUDT7, NUFIP1, NUP43, NUP62, NUP85, NXF1, OBSCN, OCIAD1, OMP, OSTF1, OXNAD1, PAFAH1B2, PAK4, PAM, PAPLN, PAPOLG, PAWR, PCBP3, PCCB, PCDH19, PCGF2, PCK1, PDCD5, PDE5A, PDK1, PDLIM1, PDLIM4, PELP1, PET100, PEX11A, PEX11B, PEX11G, PEX13, PEX14, PEX16, PEX26, PEX3, PEX6, PF4, PFDN6, PHB1, PIP4K2C, PITPNM2, PKM, PLA2G15, PLBD2, PLEK, PLIN1, PLP1, PLPP3, PLRG1, PLXNB2, PM20D2, PNPO, PODXL, POLDIP3, POSTN, PPA2, PPIF, PPM1G, PPP1CC, PPP1R12C, PPP1R7, PPP2R2D, PPT1, PQBP1, PRKAR1A, PRKCB, PRKCD, PRKG1, PRP4K, PRRT2, PRSS2, PRXL2B, PSAP, PSMA5, PSMB2, PSMD14, PSMD4, PSMD6, PSMD9, PSME2, PTGIS, PTPN1, PTTG1IP, PXMP2, PXMP4, PXN, RAB27B, RANGAP1, RARS1, RAVER1, RBM17, RBM25, RBM42, RBM7, RBPMS, REEP5, RGS18, RHBDD1, RHD, RHOF, RIPOR2, RNASET2, RNF13, RNF20, RNGTT, RPL12, RPL13, RPL13A, RPL14, RPL15, RPL18, RPL19, RPL21, RPL27, RPL27A, RPL28, RPL29, RPL3, RPL32, RPL35, RPL35A, RPL4, RPL5, RPL6, RPL7, RPL7A, RPL8, RPLP0, RPLP1, RPLP2, RPS11, RPS13, RPS16, RPS18, RPS19, RPS25, RPS27A, RPS29, RPS5, RPS6KC1, RPS8, RPS9, RPTN, RRAS2, RSL1D1, RTN2, S100A8, SAE1, SAR1A, SAR1B, SAYSD1, SBSN, SCAMP5, SCARB1, SCFD2, SCG2, SCO2, SCRG1, SDCCAG8, SDHA, SEC61G, SEC63, SELP, SEMA4D, SEPTIN4, SERPINE2, SERPINF1, SERPINH1, SFXN3, SFXN5, SGCA, SGCD, SGCE, SHTN1, SIAE, SIRT5, SKAP2, SKIC8, SKIL, SLAMF1, SLC10A1, SLC1A3, SLC22A1, SLC22A2, SLC22A6, SLC25A11, SLC25A12, SLC25A16, SLC25A22, SLC25A3, SLC25A31, SLC25A42, SLC25A5, SLC25A51, SLC27A1, SLC2A2, SLC2A3, SLC3A2, SLC6A12, SLC6A13, SLCO2B1, SMARCA2, SMIM5, SMPD1, SMPDL3A, SMPX, SMYD1, SNAP23, SNRPE, SNRPF, SOD2, SORCS2, SORD, SPTB, SRA1, SRC, SRD5A3, SRI, SRRM1, SRSF2, SRSF6, ST3GAL5, STAG1, STX16, STX5, STX7, SUCLG2, SUGP2, SUPT5H, SURF1, SYN1, SYNJ2BP, SYNPO2L, SYPL2, SYTL4, TACO1, TAGLN, TBCK, TBXAS1, TCEAL3, TCF20, TEX15, TFRC, TGFB1, TGFB1I1, TGFBI, TGM1, THBS1, THEM4, THOC2, THRAP3, TIMM23, TIMM50, TLL1, TM9SF3, TMA7, TMEM115, TMEM126B, TMEM135, TMEM72, TNC, TNNC2, TNNI2, TNNT3, TNPO3, TNRC18, TOMM40, TRA2A, TRAPPC10, TREML1, TREX2, TRIM25, TRIM28, TRIT1, TSPAN4, TSTD3P, TTC7A, TTLL10, TTN, TUBA1C, TUBA4A, TUBB1, TUBB2B, TUBGCP3, TXNL1, U2AF1, UBAC2, UBASH3B, UBP1, UBR4, UCP1, UQCC5, UQCR10, UQCR11, UQCRC1, UQCRC2, UQCRFS1, UROD, USP14, USP3, USP34, USP48, VAMP5, VDAC1, VDAC2, VMP1, VPS11, VPS13A, VPS25, VPS33B, VWA8, VWF, WBP11, WDR82, XPO1, XXYLT1, YES1, YLPM1, YME1L1, ZDBF2, ZG16, ZNF385A, ZYX, ZZEF1
Column: elife-73524-supp4.xlsx-Sheet1-GENE_NAME
Caption: time in each organ, from early to late time points (3–15 months) (Figure 5B, **Supplementary file 4**)  Supplemental Table S4

Paper: PMC8933006
